Paper: PMC7263237
Source: Rummagene, which extracts columns of genes from supplementary tables. Genes are given as human symbols even where the study used another organism, and not in the table's order.

Column: main.nxml--BALF_Ligand
Caption: blockers or modulators in this curated database (a selection of these are shown in **Table 4**)  Drug candidates identified for key targets found in this studyCCL2CCR2CCR4CCR5CCR9EGFREPHB1EPHB2GRIN2BIL15IL1BIL1R1IL2RAIL6IL6RTLR4TLR7TLR9TNF
Genes (18): EFNA1, CCL2, CCL3L3, EREG, CCL4, EFNA5, PTN, TGFB2, CFH, CCL8, NTN1, FGF13, IL15, ASIP, F13A1, CCL3, TFF1, CCL7

Column: main.nxml--Unnamed_5
Genes (21): ITGAM, ITGB1, EGFR, TGFBR1, EPHA2, CCR1, SCN5A, IL15RA, CCR4, ITGA9, ITGA4, CCR5, EPHA3, MC1R, TGFBR2, PLXNB2, DCC, CCR2, EPHB2, EPHB1, SCN8A

Column: main.nxml--DRG_Ligand
Genes (23): EFNA5, NRG3, EFNA1, DCN, NLGN3, NRG4, EFNA4, NLGN2, NLGN1, EFNB1, EGF, LIF, NTN4, NLGN4X, EFNA3, HBEGF, NRG2, NRG1, IGF1, NTN1, EPGN, EFNB3, EFNB2

Column: main.nxml--BALF_Receptor
Genes (10): EPHA4, EPHB1, LIFR, DCC, IGF1R, ERBB3, EGFR, EPHA5, ERBB4, NRXN1

Column: main.nxml--Gene_Symbol
Genes (9): CD14, TNF, CYP1B1, VEGFA, CCL7, S100A9, CCL2, NCF1, NFKBIA

Column: main.nxml--Gene_product
Genes (19): CCR5, TLR7, EGFR, GRIN2B, CCR9, EPHB1, CCL2, TLR9, CCR2, IL6, CCR4, TNF, IL15, EPHB2, IL2RA, IL1R1, IL1B, TLR4, IL6R

Column: mmc7.xlsx-ST7-Supp_Table_7_Interactome_based_on_literature_based_DE_ligand_genes_in_COVID-19_datasets
Caption: Supplementary data 7
Genes (47): TYMP, RNASE2, DEFB1, A2M, HSPA1A, CSF2, CCL13, CCL3L1, TNFSF14, TGFB1, CXCL10, GZMB, C5, IL2, CXCL11, IL6, TNFSF15, CSF3, S100A8, MX1, CCL2, CCL8, CD14, XCL1, CCL20, CXCL1, HSP90B1, BMP3, NAMPT, HSP90AA1, SCGB3A1, SPP1, S100A9, CXCL2, CCL5, C1QB, CCL7, IL10, CXCL6, CCL3, VEGFA, APOE, TGFB2, TNFSF10, CCL4, IL7, TNF

Column: mmc7.xlsx-ST7-Unnamed_5
Caption: Supplementary data 7
Genes (109): TNFRSF1B, GPR75, UPP1, UPRT, ITGAV, BMPR2, NGFR, IL6ST, CSF2RA, TK2, LTBR, LRP2, TRPC1, UMPS, ACKR3, CSF1R, ACVRL1, TNFRSF10C, IL10RB, ENG, TLR2, TNFRSF10A, PGRMC1, BMPR1A, CCR5, TK1, CD53, TLR1, GRIN2D, TGFBR1, LDLR, MARCO, CCR6, SDC2, UPP2, CHRM3, KDR, CCR9, SCARB1, ERBB2, TNFRSF11B, TNFRSF10D, VLDLR, TLR9, LRP5, TNFRSF6B, CCR10, TGFBR3, FGFR3, CCR4, INSR, IL10RA, ITGA4, NT5M, LRP1, CSF3R, S1PR1, SDC1, ITGB1, ASGR1, LRP8, TRAF2, TLR7, IL2RG, SIRPG, F3, IL2RB, ACVR2B, CHRNA4, XCR1, IL3RA, ITGB6, GYPE, IGF2R, SLC5A11, CD44, IL6R, C5AR2, CXCR4, DPYD, CDA, CXCR2, FLT1, TNFRSF21, ACKR2, CCR2, CAV1, IL7R, ITGA9, IL2RA, C5AR1, TNFRSF14, SORL1, ACVR1, ITGB8, TLR4, ACVR2A, TNFRSF10B, SDC4, BMPR1B, CCR1, TGFBR2, CSF2RB, CD109, TNFRSF1A, EGFR, TNFRSF25, CFTR, ITGA5

Column: mmc1.xlsx-Sheet1-Supp_Table_1_List_of_differentially_expressed_genes_between_control_BALF_and_BALF_from_COVID-19_patients
Caption: Supplementary data 1
Genes (1185): ZNF850, AQP4, UBE3A, FRMD6, MDM2, SMYD3, GNG4, PHIP, AOPEP, SUPT3H, LIFR, TCF4, DZIP1, DNAH7, IL5RA, ATAD2B, ALS2CL, CREM, ACTR3C, B3GALT5, HTRA1, ZNRF2, ARHGEF38, SPAG16, ZNF717, FBXW7, ZEB2, ZBTB20, MPP7, PARD3B, CCL2, LRP2BP, ADGRF1, CA8, CPA6, TANC1, CYP2F1, RICTOR, NPNT, PGAP4, TTC6, FLG, PIP, CNTD1, RBMS3, RARB, DENND1B, MTSS1, ATOSA, FAM177B, GGT6, ADGRG6, DKK1, EMP2, TTC9, ANKRD36, ZNF460, ATP8B4, KLK10, STEAP1B, MAP3K20, BAIAP2L1, ACTA2, KRT19, RPL7, HEPACAM2, EPB41L4B, EEPD1, SIX1, GNGT1, KRT18, SNRPN, DHFR, ZC3H11B, SYBU, SRGAP2C, TPST1, ARHGAP15, CRNN, AGR2, MUC4, FOXC1, NTN4, COL4A1, ZNF804A, PLCB4, BICC1, PSMA1, PRSS23, SMR3B, ARHGAP12, PYCR1, GCNT2, ANKRD22, SLC2A13, STK3, CCDC146, ECM1, KRT4, OLFML2B, TSPAN6, NCKAP5, H4C8, FBXO36, CREB3L1, ADAMTS9, EFCAB6, TMEM117, BICD1, SLC4A4, SGPP2, SSBP2, MIPOL1, DSCAML1, SOX2, PACRG, CCDC178, UBE2E2, WDPCP, TM4SF1, PTPN13, FAM20A, PRKAA2, KLHDC9, MAGI1, FAM184A, SCGB3A1, NRXN1, IL15, ABTB2, GRHL2, STOX1, GALNT3, TSPAN16, SRPK2, DTHD1, TCP11L2, ZMAT4, RAPH1, ANK3, SLC24A3, KCNS3, MYH14, CHST15, H1-4, MYO1D, FOXQ1, NEGR1, RNGTT, SLC15A2, TRIM24, NT5E, PABPC3, SNTB1, SPIDR, RPS15A, CCL8, NCALD, GBP6, MECOM, CEP128, APC, SERPINB4, THSD4, HOMER1, VGLL1, FUT3, STK32B, MSMB, SERTAD4, RAD51B, TRIM2, GPC3, DBNDD1, FAT2, APLF, PDE7A, MARCKS, FRK, RAPGEF5, GAN, RPS15, HSPB8, RASSF9, CCL3L3, ARL14EPL, INPP4B, BRAF, F3, SLC22A3, TSPAN9, NREP, NEB, SHOC1, GRB14, RAI14, EHF, DGKB, VEPH1, KPNA7, ESRRG, FHIP1A, RAB27B, AADACL2, TTC22, HOXB2, TMPRSS11B, IRAG1, MAP7, BBS9, TLDC2, CNTN3, BCLAF1P2, SPDEF, IL1RAPL1, NEK10, SCFD2, SELENOP, SCLT1, ADGRV1, MCTP1, AGBL4, DISC1, TFF3, ENAH, CNTN5, EFCAB13, WFDC2, ZFAND3, CLCA4, SLC2A1, MUC16, EXT1, NHS, PSCA, CCL28, KRT5, DOCK9, CXXC4, PLCL1, ADGRL2, NDRG2, H4C9, FNBP1L, GALNT5, FNIP2, DIAPH2, CAV1, SLC16A9, PRLR, ABLIM1, ARHGEF12, HS3ST2, MET, COBL, PLEKHS1, RPL39, SLPI, RRAS2, PHLDB2, MYO10, PRIM2, DSG2, VAV3, ENTPD1, ENTPD3, H2BC9, TFF1, KIAA1671, PIGR, CFAP299, VTI1A, DLG3, NR4A3, SULT2B1, CYP39A1, SLC26A3, PIH1D2, RPL21, CACNB4, NHSL1, CC2D2B, LMNTD1, ADH7, HLF, SGMS1, NINJ1, IQUB, HDAC9, CFTR, TEX9, TRPS1, LRRIQ1, FCHSD2, ZC3H12D, EFHD1, PIAS1, PRKCE, MYCBP2, RASSF6, RPS27, CAMK4, PRKN, RBP2, MUC5B, SMIM22, CCDC80, MTLN, REV3L, NBEA, TSPAN12, CCDC171, TTLL5, GASK1B, ARFGEF3, DNAI4, TACSTD2, GAREM1, FER1L6, DYNC2H1, PTBP2, CMBL, SDK1, ARB2A, CNTLN, STEAP2, DEFA3, TMEM132D, TDRD6, CDH20, IMMP2L, ZNF608, POU2F1, KRT23, CCDC74A, RSPH9, TAFA2, SLC35F1, KDM7A, CYP2B6, GRAMD2B, PCLO, CATSPERD, OCLN, ZNRF1, LCORL, NCOA2, WNT2B, PRKCB, RPL31, CXCL2, RPL30, GRIP1, SLC27A2, TASP1, H2BC21, ARHGAP6, FGF13, PLA2G7, TSPAN8, GRIN2B, RPL9, KIF21A, TMPRSS4, SLC39A8, DCDC1, MTURN, H2AC6, SCGB1A1, RASGRP3, ETV6, E2F5, ANO1, HFM1, ST8SIA4, SETBP1, SCIN, GCNT4, RAP1A, MID1, ERBB3, UTS2, ULK4, RASA3, DUOX2, TAF3, FOXP2, KIF24, PKIB, ZHX2, HUNK, DDAH1, CYP2J2, TRPM2, MNAT1, PLPP3, VTCN1, RNF39, STRN3, TCF12, RPS29, LRRTM4, MXRA7, CRMP1, TMEM154, MYO1B, UBE3D, CCDC83, SLC25A23, FAT1, CHP2, CRISP3, MT1X, NT5DC2, SEMA6D, KIAA1328, CLDN10, CEACAM6, RPS12, FGF14, CRCT1, GULP1, STEAP4, SLC16A7, CP, ARNT2, ZFP37, SRRM4, FZD3, PLAG1, ANKRD33B, ZNF292, LCN2, RNLS, FREM2, S100A7, PEAK1, UCHL1, REPS2, ASAP2, ITGA10, LIMCH1, MT2A, LYPD2, CMYA5, HIF1A, LTBP1, FYB1, SCAPER, CFAP210, CDKAL1, PRRG3, CHL1, DYNLRB2, SLX4IP, RGPD2, PHF21A, NEBL, UVRAG, FGD4, PERP, PLCE1, HS2ST1, ALDH1A3, EFHB, SLC44A3, RPL6, PDE3A, AADAT, MCC, RALGPS2, KIAA1958, THRB, SLC16A14, TMEM125, BSPRY, PRELID2, CTTN, SLC25A4, COL17A1, NPAS1, EFNA5, DSP, TEAD1, EFNA1, PLS1, CCDC148, PITX1, DGKI, MYO16, DLG2, GABRB2, PSTPIP2, CCND1, PKP4, BMAL2, SACK1A, CLOCK, GRIK2, CHST11, SEMA3A, EIF3CL, EGFR, YAP1, SPRR3, PRR16, IRX3, COL19A1, RPSA2, PARD3, WWOX, CEP85L, BTBD9, CDKN1C, ISG20, CFAP54, IL1R2, PLCB1, TTC29, TAF4B, AIM2, MAP3K9, EPSTI1, CEP112, LCLAT1, DCC, EDA, NR3C2, PCSK5, ROBO1, ESRP1, RPS26, AK4, MED13L, SLC30A4, ARL15, SV2C, CKMT2, LTF, H3C3, QSER1, KLK11, BPIFB1, MUC20, PANK1, SFN, PRSS3, TMIGD3, CCDC7, HOPX, NINL, PIR, SRARP, LIMS1, SOX6, ARRDC3, CBLB, DHRSX, H2AC20, CCDC89, UMAD1, VANGL2, RSRC1, RNF152, CERKL, CKS2, CATSPERB, CLCA2, IGFBP7, MAML3, RGL1, ERO1B, KRT8, ANO4, SLC34A2, TIAM2, AUTS2, IER3, KLK13, PDE4D, RAB6D, DUSP14, KIF2A, RNASE1, KLF5, JAZF1, VWA2, SPATA1, RNF212, PTGFR, SHC3, PHACTR2, RAB25, H2BC4, SPATA17, BEND7, CBLIF, PLEKHG1, ST6GALNAC3, SNTN, SMURF1, MYRIP, ATP12A, MARVELD2, RBP1, LCA5, PTPRZ1, OSBPL6, LHFPL6, PCP4L1, FGFR2, TNFRSF21, PTPRK, NEURL1B, PARVA, LRRC9, FERMT2, SCEL, UTRN, CIMAP3, MAGI3, NFIB, LRIG3, CNN3, ANKRD66, PTN, RUNX2, SPECC1, ZNF467, PRKCA, ARL3, MCTP2, SRGAP2B, MERTK, DYSF, FARS2, SH3BGRL2, ZNF507, MAML2, SYTL2, TCP10L, NSMCE2, ATG10, PRR15L, SLC8A1, SUV39H2, RAB36, BCL2L15, MUC22, COL4A3, TAB2, TRIM7, PLEKHM3, KIAA1217, SERPINB11, H4C2, H2BC7, DNAH14, HEY1, DPY19L2, MUC21, EREG, RABGAP1L, FRMD4B, USF3, SLC40A1, P2RY2, TET2, GCH1, ALMS1, ADCY2, EPC2, SPRR1B, FRMD3, RIC1, DPYD, ZNF462, ADAM28, ATP13A4, PDZD2, FGD6, LOXL4, ANKS1B, SLC37A3, OOEP, UPK1B, L3MBTL4, PDZRN4, OTUD7B, METTL15, ANTXR1, ERBB4, SYT17, OTOA, RNF169, FBXO27, AFG2A, RPS10, RPS6KA2, MPDZ, NR2C2, PPP1R14C, FHIT, CDH26, CACHD1, NPIPB11, CAMKMT, LINGO1, KRT15, MCU, KRT7, NCMAP, GPHN, DEUP1, FMO3, KLF12, ZNF90, SIX4, SH3RF2, CHST6, TMC5, ZBTB16, STK33, ZNF484, KIAA2012, CYBRD1, EPHB1, FAM216B, CLSTN2, IFI27, ODAD2, KIF5C, TNS1, RALYL, ESRP2, BCAS1, TYW1B, LMO7, GUCY1A1, BCL2L14, SPATA18, CFH, ZSWIM6, CAMK2D, DNAI3, TPCN1, BLNK, PLEKHG7, APOBEC3H, NACA2, ATP10B, RBFOX2, NME5, KCTD1, AGAP1, ZNF827, EPCAM, SLC2A5, ATP8B1, MT1E, BEST2, TMEM232, ZNF91, MUC5AC, SAMD4A, DIO2, ZG16B, MYO5C, COPS9, KCNG2, OSMR, BABAM2, NDUFAF2, ZNF532, GABRP, NCCRP1, NR4A2, WDR70, ANK2, STMND1, RPS25, SPTLC3, RGS1, ZEB1, ANKRD36C, MEIS1, GSTA1, CCL7, SLC9C1, LRATD1, GMDS, CXCL8, ABLIM3, SIPA1L1, DEPTOR, RPLP2, PTPRD, NEURL3, RSPH10B, VPS13B, AFF2, HOOK1, FPR3, CENPP, STATH, SPRR1A, MLIP, DRC1, ZNF644, CLIC6, LZTS3, LURAP1L, PBX1, FUT8, H2AC21, EYA1, PTPN3, HES1, IQCJ, SOX5, PRKG1, RGS2, EXOC4, FMN1, ZNF385B, GNAI1, FAF1, SCART1, SACK1B, FAM114A1, NCKAP1, ACOXL, SORBS2, RPL18A, DHRS9, ITGA9, NUGGC, RGS17, SPATA6L, KRT78, DNAAF11, H4C5, CFAP144, CLEC19A, CLNK, CELSR1, RPL37, LINGO2, CYYR1, PARD6B, S100P, MAOA, MSI2, XRRA1, RTKN2, TOX3, MAL2, NPAS3, TPRG1, ZC3HAV1L, ACOX2, TGFB2, ASIP, CD300LB, MLLT3, COX7C, SMIM31, MBD5, CD38, STRBP, RANBP17, LRBA, PALS1, STAG1, MAL, NXN, POF1B, SNX29, ERC1, FUT2, KCTD14, XKR6, LGALS9B, SDC2, ASS1, CLASP1, SUSD4, TET1, ID1, MEIS2, ZNF407, FA2H, ACOT13, HESX1, UGT2A1, TJP1, RPS3A, RASEF, CHODL, TMPRSS2, SBF2, LAD1, SLC9A9, CORIN, TMT1B, H1-2, CEP83, DGKK, FAM3D, SDC1, CMKLR1, NOS1AP, RNF138, RSAD2, GSDMA, HDX, FBXL13, TPD52, EPHA4, PPL, MACROD2, IL33, CDH12, HSPA4L, COBLL1, EDIL3, FZD6, KRT13, DNALI1, GNA12, ADAMTS17, SKAP1, TP63, COL4A2, FMO2, TBC1D12, BCAT1, RGS7, PTK2, SMIM3, KIAA0825, TOX, BASP1, CHST9, CCDC30, TACC2, ROR2, SLC35D4, ELF3, MEGF11, SDS, PAWR, NAALADL2, AAMDC, NKX3-1, H2BC12, COA1, CFAP53, HS3ST1, S100A2, NTN1, MAP6, PPM1L, GREM2, CEBPD, ADGRG1, TENT5C, INSL6, AKAP6, PARP11, SLC41A2, EGR1, GLIS3, SRGAP3, RFX3, TZMP1, ITGA2, ARHGAP22, SH3RF1, SPINK5, CGNL1, HHLA2, CYP1B1, SH3D19, SIAH1, H2BC6, PATJ, ATXN7L1, SPTBN1, SACK1D, NFAT5, TNS4, MBNL2, SMAP1, AHNAK2, ASTN2, LRMDA, RPL23A, PALM2AKAP2, LRRC37B, NEDD4L, CD163L1, TMEM163, IL1R1, SDR16C5, JARID2, ABCA1, HYKK, USP51, MARCHF3, SERPINB5, SRGAP1, GCNT3, PKD1L1, PDE4B, FOXA1, ADK, TC2N, ALOX15B, GRAMD1C, DLK2, TRIM29, ZCCHC7, KRT17, IDO1, TSGA10, SMPDL3A, EAF2, PCDH11X, HIVEP2, IGF1R, CCL4, CRYM, SOX21, SNCA, LPP, SLC35F3, CXCL6, CCL3, MCF2L, ZNF438, SELENBP1, AMPD3, CCSER1, A2ML1, CDK6, TBC1D32, ELAPOR1, RXFP1, EXPH5, GRM3, TEX26, IL31RA, COL23A1, DOCK4, TMEM71, FGGY, MAP3K19, ARID5B, STK17A, FRS2, DSC3, STARD13, CFAP47, BAALC, ADH1B, LARP1B, CRISPLD2, CH25H, EPHA5, PRSS16, ARHGAP26, TMPRSS11D, BACH2, AGR3, BCAS3, IFITM3, POTEI, PADI1, PMP22, AKAP14, POU2AF1, GRIA3, BIRC3, MUC3A, CCNO, H2BC5, RGS7BP, CHCHD3, WWC1, ARHGAP8, CD300E, MYO5B, GALNT18, HOOK3, TNFSF15, SYNPR, ENKUR, MORN5, ADARB2, PLEKHA7, APOBEC3A, IL36RN, SLC38A11, SHISA6, TNRC6B, RPSA, GABRG3, DMTN, SAMSN1, H1-3, PLEKHA5, PPP1R1C, AQP5, RIMS1, TSHR, CABCOCO1, PPP1R12B, MAP4K3, KRT16, ANKRD28, PPP1R1B, CXCL1, MAPK10, PCSK1, CUX2, PPP1R9A, CD180, SAMD12, BMPR1B, ISG15, DENND5B, PPIL6, CMC1, TPD52L1, ARHGAP42, COMMD10, CCDC110, NGEF, DOCK5, CDC20B, KCNQ3, GPRC5A, F13A1, XDH, ZNF703, KRAS, SPRR2D, PHACTR1, CYP19A1, PLAAT2, PAX9, ATF7IP2, CCL4L2, EPS8, CMTM8, SPRR2A, PIBF1, SLITRK6, GAL3ST4, CXCL17, CD24, CRADD, NFIA, ZPLD1, TMC1, KHDRBS3, TSPAN1, SPOCK1, KCNQ5, FAM229B, S100A14, PEG10, BMP2K, FILIP1, CCDC88C, CD177, SIK3, UQCRHL, WDR38, TAFA1, DENND1A, TSHZ2, MUC13, STAT4

Column: mmc8.xlsx-ST8-Supp_Table_8_Known_drugs_from_dgiDB_database_that_target_ligand_-receptor_signaling_proteins_between_BALF_and_hDRG
Caption: Supplementary data 8
Genes (144): EPHA4, TNFSF13, TRPV5, ADAM17, SLC5A11, ACVRL1, GRIN2D, ITGB6, C5, RTN4, ITGAM, TRPC1, IL6R, FGF4, CXCR2, SELP, TFPI, CSF1R, INSR, ADAM12, ESRRA, EPHA10, ADORA2B, IL1R1, TLR9, ESR2, MMP2, TLR4, NOS2, CACNA1C, IL2RG, HSP90AA1, JAK2, FGFR1, IL6, S1PR1, IGF1R, TRPM7, ASGR1, CHRM3, TGFBR1, FGFR3, TRPV4, TRPV6, HRAS, LPL, ERBB3, ERBB2, EPHA8, CCR2, HSP90B1, F10, GRM3, ITGA5, CFTR, ACVR2B, CASP3, MC1R, HGF, ICAM1, NGFR, EGFR, GZMB, ERBB4, COL4A5, C5AR1, ALK, SLC18A2, PTPRS, EPHB2, IL2RA, MYC, SCN8A, TLR7, AMH, FGF1, TNF, ITGA2, PPARA, EPHA2, IL10, CCR1, ITGB1, IL2RB, CCR5, CSF2, ABCA1, EPHA3, FGFR2, TGFB1, GRIN2B, KCNQ3, JUN, NT5E, EPHA7, CD14, TNFSF14, FGF2, CALM1, ITGAV, FGFR4, MERTK, CCL2, CXCR3, FLT1, TYMP, NAMPT, EPHA6, SCN5A, NOTCH1, APP, VEGFA, ITGA4, MET, LINGO1, SPP1, CHRNA4, CCR4, CYP19A1, ESR1, EPHA5, IL1A, F7, CCN2, HSPA8, IL15, ACVR1, TGFB2, CCR9, IL1B, IGF1, ENG, SELL, CXCL10, EPHB6, CXCR4, IL1R2, KDR, CD4, IL6ST, BMPR1A, IGF2, EPHB1, C1QB
